Paper: PMC12807315
Source: Rummagene, which extracts columns of genes from supplementary tables. Genes are given as human symbols even where the study used another organism, and not in the table's order.

Column: TPG2-17-e20439-s001.xlsx-Table_S19-Unnamed_2
Genes (11): HTR1E, PSMD1, RPS13, RPS15, RPS16, RPS18, RPS21, RPS23, RPS25, RPS29, RPS5
